Paper: PMC4161230
Gene lists read by software from the paper's tables and supplementary files (Rummagene). Names were converted to human gene symbols, whatever the organism studied; row order is not kept.

Column: NIHMS555415-supplement-1.pdf-1-Gene_name
Caption: reprogramming13,14 increased the number of colonies to over 80 (Extended Data Fig. 1b–d and **Supplementary Table 1**)
Genes (12): CYP3A7, CYP1A2, CYP2B6, CEBPB, CYP2D6, CYP2C19, ALB, CYP1A1, CYP2C9, CEBPA, CYP3A4, AFP

Column: NIHMS555415-supplement-1.pdf-2-Unnamed_0
Caption: reprogramming13,14 increased the number of colonies to over 80 (Extended Data Fig. 1b–d and **Supplementary Table 1**)
Genes (11): HNF4A, CYP7A1, SOX17, FOXA2, TAT, PAX6, GATA4, FAH, SERPINA1, GAPDH, TF
